Gene lists read by software from the paper's tables and supplementary files (Rummagene). Names were converted to human gene symbols, whatever the organism studied; row order is not kept.

Genes (446): ACTR2, ACTR3, AKAP8L, ANAPC11, ANAPC13, ANAPC15, ANAPC16, ANAPC5, ANKLE2, APP, APPL1, ARF1, ARF6, ARHGEF2, ARL2, ARL3, ARL8A, ARL8B, ARPP19, ASPM, ATAD5, ATRX, AURKA, AURKB, BABAM1, BAG6, BANF1, BARD1, BCAT1, BEX2, BEX4, BIRC5, BOD1, BRCA1, BRD4, BRD7, BUB1, BUB3, C9orf78, CACUL1, CALM1, CALM2, CALM3, CAMK1, CCAR1, CCDC124, CCNA2, CCNB1, CCNB2, CCNC, CCND1, CCND2, CCND3, CCNDBP1, CCNH, CCNI, CCPG1, CDC123, CDC16, CDC20, CDC25B, CDC26, CDC27, CDC34, CDC5L, CDC73, CDCA2, CDCA3, CDCA5, CDCA8, CDK1, CDK16, CDK4, CDK5, CDK5RAP2, CDK5RAP3, CDK6, CDKN1A, CDKN2A, CDKN2C, CDKN2D, CDKN3, CDT1, CENPA, CENPE, CENPF, CENPH, CENPK, CENPN, CENPV, CENPW, CEP135, CEP55, CETN2, CFL1, CHAF1A, CHMP1A, CHMP1B, CHMP2A, CHMP2B, CHMP3, CHMP4A, CHMP4B, CHMP5, CHORDC1, CIAO1, CIB1, CKAP2, CKAP5, CKS1B, CKS2, CLIP1, CLSPN, CLTA, CLTC, CSDE1, CSNK1A1, CSNK1D, CSNK2A1, CTDNEP1, CTNNB1, CUL5, DBF4, DCAF13, DCTN2, DCTN3, DCTN6, DDIT3, DDX3X, DLG1, DLGAP5, DNM2, DONSON, DSN1, DUSP1, DYNC1H1, DYNLT1, DYNLT3, E2F1, ECT2, EID1, EIF2AK4, EIF4E, EIF4EBP1, EML4, ENKD1, ENSA, EPB41L2, ERH, ESCO2, EXOC1, EXOC7, EZH2, EZR, FAM107A, FAM32A, FANCA, FBXO5, FEN1, FLNA, FOXM1, FYRD1, FZR1, GADD45A, GADD45GIP1, GAS1, GINS1, GJA1, GMNN, GNAI2, GNAI3, GPSM2, GSPT1, GTSE1, HAUS1, HAUS8, HCFC1, HDAC3, HELLS, HEPACAM, HJURP, HMG20B, HMGA2, HNRNPU, ID2, ID4, IK, ING2, IQGAP1, IST1, ITGB1, ITGB3BP, JTB, KHDRBS1, KIF14, KIF20A, KIF20B, KIF22, KIF23, KIF2A, KIF2C, KIF3B, KIF4A, KIFC1, KLHDC3, KMT2E, KNSTRN, KPNB1, LCMT1, LMNA, LSM14A, MAD2L1, MAD2L2, MAEA, MAP3K11, MAP4, MAP9, MAPK1, MAPRE1, MCM3, MCM4, MCM5, MCM7, MCTS1, MDM2, MELK, MIS18A, MIS18BP1, MITD1, MKI67, MLF1, MNAT1, MND1, MNS1, MPLKIP, MRPL41, MUS81, MYBL2, MYC, MYH9, MZT1, NAA50, NABP2, NAE1, NASP, NBN, NCAPD2, NCAPG, NCAPH2, NCOR1, NDC80, NEK2, NEK6, NES, NFIA, NFIB, NIPBL, NPM1, NR3C1, NSFL1C, NTMT1, NUDC, NUF2, NUP62, NUSAP1, ODF2, OIP5, ORC4, OSGIN2, PAFAH1B1, PAK4, PARD3, PBK, PBRM1, PBX1, PCM1, PCNA, PCNP, PDE4DIP, PDS5A, PDS5B, PELO, PHB2, PHGDH, PIM3, PIN1, PKN2, PLK1, PMF1, PML, POLDIP2, PPP1CA, PPP1CB, PPP1CC, PPP1R12A, PPP2CA, PPP2CB, PPP2R1A, PPP6C, PRC1, PRCC, PRKCA, PRKDC, PRNP, PRPF40A, PSMC3IP, PSMD13, PSME3, PSMG2, PSRC1, PTP4A1, PTTG1, RAB11A, RACGAP1, RAD1, RAD21, RAD50, RAD51AP1, RAD51C, RAD9A, RAE1, RALA, RALB, RAN, RASSF2, RB1CC1, RBBP4, RBBP8, RBM38, RBM7, REEP3, REEP4, RGCC, RHNO1, RHOA, RHOB, RHOC, RIF1, RIOK3, RNF8, ROCK1, ROCK2, RPA1, RPA2, RPL23, RPL24, RPL26, RPS27L, RPS3, RPS6, RRS1, RUVBL1, SAC3D1, SACK1D, SAPCD2, SBDS, SDCCAG8, SIAH1, SIRT2, SIRT7, SKA2, SLC25A5, SMARCB1, SMC1A, SMC2, SMC3, SMC4, SON, SPAG5, SPC24, SPC25, SPDL1, SPRY1, SPRY2, SPTBN1, SRPK1, SSNA1, STAG2, STAMBP, STEAP3, STMN1, STRADB, SUGT1, SUN2, SYF2, TACC1, TACC3, TADA3, TAF10, TAOK1, TAOK3, TERF1, TFDP1, TK1, TLK1, TMOD3, TNKS, TOP1, TOP2A, TOP2B, TPR, TPX2, TRIAP1, TRIM36, TRIOBP, TSG101, TTC19, TTYH1, TUBA1A, TUBA1B, TUBA1C, TUBB, TUBB2A, TUBB2B, TUBB4B, TUBB6, TUBG1, TUSC2, TXNIP, TXNL4A, UBB, UBE2A, UBE2B, UBE2C, UBE2I, UBE2L3, UBE2S, UNC119, USP16, USP22, USP33, USP8, UXT, VASH1, VCP, VPS4A, VPS4B, WAC, WEE1, WRAP73, WTAP, YEATS4, YTHDF2, ZNF207, ZNF830, ZWINT
Column: 41598_2024_51340_MOESM4_ESM.xlsx-Sheet1-Cell_cycle_genes_from_GO_0007049_expressed_in_80_of_cells_in_at_least_one_neoplastic_subcluster

Genes (582): AATF, ADNP, AFF1, AFF4, AGO1, AHR, APC, AR, ARHGAP35, ARID1A, ARID1B, ARID2, ARID3A, ARID5B, ARNT, ARRB1, ASH1L, ASH2L, ASXL1, ASXL3, ATF1, ATF2, ATF3, ATF7, ATOH8, ATRX, BACH1, BACH2, BAP1, BATF, BCL11A, BCL11B, BCL3, BCL6, BCOR, BHLHE40, BICRA, BMAL1, BMI1, BNC2, BRCA1, BRD2, BRD3, BRD4, BRD7, CARM1, CASZ1, CBFA2T2, CBFB, CBX1, CBX2, CBX3, CBX4, CCAR2, CCNT2, CDK6, CDK8, CDK9, CDKN1B, CDX2, CEBPA, CEBPB, CEBPD, CEBPG, CHD1, CHD2, CHD4, CHD7, CHD8, CLOCK, CREB1, CREB5, CREBBP, CREM, CRX, CRY2, CSNK2A1, CTBP1, CTBP2, CTCF, CTCFL, CTNNB1, CUX1, CXXC4, CXXC5, DDX21, DDX5, DEK, DIDO1, DLX6, DNMT3B, DPF1, DPF2, DRAP1, E2F1, E2F3, E2F4, E2F5, E2F6, E2F7, E2F8, EBF1, EED, EGR1, ELF1, ELF3, ELF4, ELK1, ELK4, ELL2, EOMES, EP300, EP400, ERF, ERG, ESR1, ESR2, ESRRA, ESRRG, ETS1, ETV4, ETV6, EZH1, EZH2, FLI1, FOS, FOSL1, FOSL2, FOXA1, FOXA2, FOXJ3, FOXK1, FOXK2, FOXL2, FOXM1, FOXO1, FOXO3, FOXP1, FOXP2, FOXP4, FUS, GABPA, GATA2, GATA3, GATA4, GATA6, GATAD1, GATAD2A, GATAD2B, GLIS2, GLIS3, GLYR1, GMEB1, GMEB2, GRHL1, GRHL2, GTF2B, GTF2F1, HAND2, HBP1, HCFC1, HDAC1, HDAC2, HDGF, HEXIM1, HIC1, HIF1A, HIF3A, HIVEP1, HLF, HMBOX1, HMGB1, HMGN3, HMGXB4, HNF4A, HNF4G, HNRNPC, HNRNPH1, HNRNPK, HNRNPL, HNRNPUL1, HOXA3, HOXA9, HOXB13, HOXB5, HOXB8, HOXC6, HSF1, ID3, IKZF1, IKZF2, IKZF3, INO80, INTS13, IRF1, IRF2, IRF2BP2, IRF4, ISL2, JARID2, JMJD1C, JUN, JUNB, JUND, KDM1A, KDM4A, KDM5A, KDM5B, KDM6B, KLF10, KLF13, KLF14, KLF16, KLF17, KLF3, KLF4, KLF5, KLF6, KLF9, KMT2A, KMT2B, KMT2C, KMT2D, L3MBTL2, LDB1, LEF1, LIN54, LMO2, MAF, MAFB, MAFF, MAFG, MAFK, MAML1, MAML3, MAX, MAZ, MBD1, MBD2, MBD3, MCRS1, MED1, MED12, MED26, MEF2A, MEF2C, MEF2D, MEIS1, MEIS2, MEN1, MGA, MIER1, MITF, MLLT1, MLLT3, MLX, MNT, MNX1, MORC2, MSX2, MTA1, MTA2, MTA3, MTF2, MXD4, MXI1, MYB, MYBL2, MYC, MYCN, MYNN, MYOCD, MYOD1, MYOG, NAB2, NANOG, NCBP1, NCOA1, NCOA2, NCOA3, NCOR1, NCOR2, NELFCD, NELFE, NEUROD1, NFAT5, NFATC1, NFATC2, NFATC3, NFE2L2, NFIA, NFIB, NFIC, NFIX, NFKB1, NFKBIZ, NFYA, NFYB, NIPBL, NKX2-1, NKX2-5, NME2, NONO, NOTCH1, NOTCH3, NR1H2, NR2C2, NR2F2, NR2F6, NR3C1, NR4A1, NRF1, NRIP1, NRL, NSD2, OGG1, ONECUT1, ONECUT2, OVOL1, PAF1, PARP1, PATZ1, PAX5, PAX6, PAXIP1, PBX1, PBX3, PCBP1, PCBP2, PGR, PHF21A, PHF5A, PHF8, PHIP, PHOX2B, PITX3, PKNOX1, PLAG1, PML, POU2F1, POU2F2, POU2F3, POU3F1, POU5F1, PPARG, PRDM1, PRDM10, PRDM4, PRDM6, PROX1, PSIP1, PTBP1, RAD21, RARA, RB1, RBBP4, RBBP5, RBFOX2, RBM22, RBM39, RBPJ, RCOR1, REL, RELA, RELB, REPIN1, REST, RFX1, RFX3, RFXAP, RNF2, RORB, RORC, RREB1, RUNX1, RUNX1T1, RUNX2, RUVBL1, RXRA, SALL2, SALL3, SATB1, SETDB1, SFPQ, SIN3A, SIN3B, SIRT6, SIX1, SIX2, SIX5, SKI, SKIL, SMAD1, SMAD2, SMAD3, SMAD4, SMAD5, SMARCA2, SMARCA4, SMARCA5, SMARCB1, SMARCC1, SMARCE1, SMC1A, SMC3, SNAI2, SND1, SNRNP70, SOX11, SOX2, SOX4, SOX6, SP1, SP140L, SP2, SP4, SP7, SPI1, SPIB, SPIN1, SREBF1, SREBF2, SRF, SRSF1, SRSF3, SRSF7, SS18, STAG1, STAG2, STAT1, STAT2, STAT3, STAT5A, STAT5B, SUPT16H, SUPT5H, TAF1, TAF15, TAF7, TAL1, TARDBP, TBL1X, TBL1XR1, TBX18, TBX2, TCF12, TCF3, TCF4, TCF7, TCF7L2, TEAD1, TEAD4, TERF1, TERF2, TFAP2A, TFAP2C, TFAP4, TFDP1, TFDP2, TGIF2, THAP1, THRB, TLE3, TOP1, TP53, TP63, TRIM22, TRIM24, TRIM25, TRIM28, TRPS1, TSHZ1, TSHZ2, TWIST1, U2AF2, UBN1, UBTF, USF2, VDR, WDHD1, WDR5, XBP1, XRCC5, XRN2, YAP1, YY1, YY1AP1, YY2, ZBTB10, ZBTB14, ZBTB20, ZBTB24, ZBTB26, ZBTB40, ZBTB42, ZBTB44, ZBTB48, ZBTB7A, ZBTB7B, ZBTB8A, ZEB1, ZEB2, ZFP36, ZFP37, ZFP64, ZFP69B, ZFX, ZFY, ZHX1, ZIC5, ZKSCAN1, ZMIZ1, ZMYND8, ZNF101, ZNF12, ZNF121, ZNF134, ZNF146, ZNF148, ZNF175, ZNF202, ZNF217, ZNF22, ZNF23, ZNF239, ZNF24, ZNF260, ZNF263, ZNF274, ZNF276, ZNF283, ZNF3, ZNF317, ZNF34, ZNF35, ZNF350, ZNF362, ZNF384, ZNF391, ZNF394, ZNF398, ZNF423, ZNF426, ZNF444, ZNF462, ZNF467, ZNF503, ZNF507, ZNF512B, ZNF529, ZNF532, ZNF550, ZNF554, ZNF558, ZNF561, ZNF574, ZNF592, ZNF598, ZNF609, ZNF610, ZNF621, ZNF623, ZNF629, ZNF639, ZNF644, ZNF652, ZNF660, ZNF687, ZNF736, ZNF766, ZNF770, ZNF776, ZNF785, ZNF786, ZNF800, ZNF891, ZSCAN16, ZSCAN2, ZSCAN22, ZSCAN23, ZSCAN29, ZXDC
Column: 41598_2024_51340_MOESM5_ESM.xlsx-inc_fb-Human_TFs_involved_in_dynamic_gene_networks_motifs

Genes (638): AARS1, ABAT, ACADM, ACAP3, ACBD3, ACIN1, ACLY, ACP1, ACYP2, ADAM17, ADD1, ADISSP, ADPRS, ADSL, ADSS2, AGPAT1, AGPAT3, AIDA, AIFM1, ALG3, AMZ2, ANKRD13D, ANTKMT, AP1M1, AP2S1, APPBP2, APRT, ARHGAP35, ARL3, ARL8A, ARL8B, ARMC10, ARRB2, ATG3, ATP1B1, ATP5MC2, ATP6V1H, ATPAF1, ATRAID, ATXN2L, B3GALT6, B4GALT3, BABAM1, BACC1, BAD, BANF1, BAZ2A, BCAP29, BCAS4, BCAT2, BCL2L1, BDP1, BEX2, BFAR, BLOC1S4, BLOC1S6, BMP7, BTBD10, BZW2, C12orf75, C12orf76, C17orf58, C1orf35, C20orf96, CALCOCO2, CAPNS1, CAPZB, CCDC124, CCDC28B, CCDC59, CCNQ, CD320, CDC26, CDC34, CDC5L, CDC73, CDCA5, CDCA7, CDCA7L, CDIPT, CDK2AP2, CDK5, CDK5RAP1, CDKN2A, CELF5, CENPB, CENPH, CENPK, CENPW, CEP78, CERS4, CES2, CGGBP1, CHAF1A, CHCHD1, CHCHD5, CHCHD6, CHD2, CHD7, CHGB, CHI3L2, CIAO1, CIAPIN1, CISD3, CIZ1, CLPP, CNPY3, CNR1, COA1, COA3, COA4, COMMD1, COMMD3, COPRS, COPS4, COPS7B, COQ10B, COQ2, CORO1B, COX14, COX16, COX7A2L, CPNE2, CRYL1, CTBP1, CWC27, CYBRD1, DAP3, DAZAP2, DCK, DCTD, DDT, DEF8, DHRSX, DLG1, DMAC1, DNAJC5, DNM1L, DNPEP, DOHH, DONSON, DPH3, DPM2, DPP4, DPY30, DTD1, DUSP14, DUSP4, DYNLL2, ECHS1, ECSIT, EDEM2, EIF2B1, EIPR1, ELK3, ELOVL1, ELP5, ELP6, EMC6, EMC9, ENDOV, ENKD1, ENSA, ENTREP3, ENY2, EPHX1, EPN1, ERAL1, ERGIC1, ETHE1, EXOSC7, EXT2, F8A1, FABP5, FAM111A, FAM120A, FAM124A, FAM174C, FAM32A, FAM3A, FASTKD4, FAU, FBXO9, FBXW2, FIBP, FKBP8, FLOT2, FN3KRP, FOSL2, FOXM1, FRA10AC1, FRG1, GABARAP, GAR1, GATAD2A, GCSH, GFUS, GGA1, GID8, GINS1, GLIPR2, GLO1, GLRX2, GNA11, GNB1, GNB4, GNG11, GNPDA1, GNPNAT1, GOLT1B, GOT2, GPANK1, GPATCH4, GRK6, GRPEL1, GTF2E2, GTF3C5, GTPBP6, GUCD1, HARS1, HAUS1, HAUS8, HCCS, HCFC1, HDAC3, HEBP1, HEBP2, HIGD2A, HIKESHI, HINT2, HMBS, HMCES, HNRNPA1L2, HNRNPH2, HOOK2, HPRT1, HRAS, HSF1, IARS2, IFI16, IFI27L2, IFNGR1, IGSF8, ING2, IPO7, ITGB3BP, ITPA, JAK1, KIAA1143, KIF1A, KIF3B, KIFAP3, KLHDC2, KLHDC3, KPNA6, LENG8, LETM1, LPL, LRP10, LRRC58, LSM1, LSM10, LYPLAL1, LYRM4, LYSET, MAEA, MAF1, MAGEH1, MAP2K7, MAP3K11, MAP3K7, MAX, MCM10, MCRIP2, MEA1, MED17, MED19, MED8, MEPCE, MFSD11, MFSD12, MFSD2A, MGAT2, MIA3, MLST8, MLX, MNAT1, MND1, MNS1, MOB1A, MOB2, MPST, MRAS, MRPL10, MRPL12, MRPL18, MRPL21, MRPL23, MRPL27, MRPL32, MRPL34, MRPL35, MRPL36, MRPL4, MRPL58, MRPL9, MRPS10, MRPS12, MRPS15, MRPS16, MRPS18C, MRPS23, MRPS25, MRPS34, MTA1, MTFR1L, MTX1, MTX2, MYD88, NABP2, NANS, NAPA, NAT14, NBL1, NCAPH2, NCBP2AS2, NCKAP1, NCLN, NCSTN, NDUFA12, NDUFA8, NDUFAF2, NDUFAF4, NDUFB3, NDUFS1, NECAP2, NECTIN2, NFKBIB, NFU1, NHERF1, NHERF2, NIPBL, NKIRAS2, NMI, NOC4L, NOL12, NOP10, NOPCHAP1, NQO1, NR2F1, NSA2, NSUN5, NTPCR, NUDT21, NUDT22, NUP62, OAS1, OSGIN2, OSTM1, PAQR4, PARK7, PBRM1, PCBD1, PCGF2, PCMTD2, PDCD2, PDHA1, PDLIM2, PDS5A, PDS5B, PDXK, PEDS1, PEG10, PEX16, PEX39, PGAP1, PHF11, PHF23, PHLDA3, PIGF, PIGX, PITPNA, PLOD3, PML, PMVK, PNKP, POC1A, POLDIP2, POLE3, POLR1F, POLR1H, POLR2K, PPA2, PPCS, PPIA, PPIL3, PPP1CA, PPP1R11, PPP1R18, PPP1R35, PPP1R7, PPP2CB, PPP2R5C, PQBP1, PRKAA1, PRKAG1, PRKAR2A, PRPF4, PSD3, PSMB10, PSMC3IP, PSMD9, PSME3, PSMG3, PTGR1, PTPN1, RAB21, RAB5IF, RABEPK, RACK1, RAD1, RAD9A, RANGRF, RBM15B, RBM18, RBM26, RBM38, REEP4, REPIN1, REV3L, RFC3, RFK, RHOG, RIC8A, RNASEH1, RNF10, RNF115, RNF126, RNF26, RNF7, ROBO2, ROMO1, RPE, RPIA, RPL10, RPL11, RPL13, RPL15, RPL18, RPL19, RPL22, RPL23A, RPL24, RPL26L1, RPL27A, RPL32, RPL37A, RPL39, RPP38, RPS11, RPS19BP1, RPS25, RPS28, RPS3A, RPS4X, RPS9, RPUSD3, RRP1, RRP36, RRP7A, RRP8, RRS1, RSU1, RTL8A, RWDD1, SAA1, SAMM50, SCAMP3, SCO2, SCYL1, SDAD1, SDHAF1, SDHAF2, SECISBP2, SEPTIN10, SERINC1, SEZ6L, SF3A2, SFXN1, SHKBP1, SHMT2, SIGIRR, SKIC3, SKP1, SLC25A26, SLC35F5, SMAGP, SMARCD1, SMG1, SMIM15, SMIM26, SNF8, SNRPA1, SNRPC, SNRPF, SNTB2, SNX17, SORBS3, SOX8, SPAG7, SPATC1L, SPCS3, SPHK1, SPRYD7, SRA1, SRP19, SRPRB, SRR, SRSF10, SS18L2, SSRP1, STAG2, STARD3, STOML2, STT3B, STX4, SUDS3, SUMO3, SUPT5H, SUZ12, TACO1, TADA3, TAF10, TAF11, TAGLN3, TATDN1, TBCC, TBL1XR1, TBPL1, TCEAL8, TEAD4, TEDC2, TGFB1, TGS1, THAP11, THAP4, THOC7, THUMPD3, TIMM10, TIMM17B, TIMM23, TIMM8B, TIPRL, TM9SF3, TMEM106B, TMEM126A, TMEM127, TMEM14C, TMEM219, TMEM47, TMEM59L, TMEM68, TMOD3, TMUB2, TNIP2, TOMM20, TOMM22, TOMM40, TOP2B, TOR1AIP2, TPGS1, TPM3, TPP1, TRAF7, TRAPPC1, TRIAP1, TRIM26, TRMT10C, TRMT61A, TSEN15, TSEN34, TSPAN17, TSPO, TTC14, TTC9C, TUBG1, TWF2, TXN2, TXNDC17, UBA52, UBAC1, UBAC2, UBE2G2, UBE2H, UBE2K, UBE2R2, UBXN1, UCKL1, UFC1, UHMK1, UNC119, UPF2, UQCC1, UQCC2, URI1, USB1, USP10, USP34, USP47, UTP11, UXS1, VASH1, VCF1, VMA12, VPS37A, VPS4A, VPS4B, VPS72, VRK3, WASHC3, WRAP73, XPOT, XTBD1, YAF2, YBX1, YIF1B, YIPF1, ZC2HC1A, ZC3H11A, ZC3H18, ZFHX4, ZMAT5, ZNF358, ZNF37A, ZNF580, ZNF593, ZNF830, ZSWIM7
Column: 41598_2024_51340_MOESM6_ESM.xlsx-Sheet1-Non-oscillators

Genes (114): ACTB, ACTG1, ALDOA, APP, ARL6IP1, ATP5F1B, B2M, BSG, BTG1, BUD31, CALM1, CALM2, CCNI, CCT6A, CCT7, CD63, CIRBP, CKB, CLU, CST3, CYCS, DBI, DDX5, DNAJA1, DYNLL1, EEF2, EIF1, EIF4A1, EIF5, ENO1, EWSR1, FOS, FTH1, FTL, FUS, FXYD6, GAPDH, GPM6A, GPM6B, GPX4, H3-3B, HLA-A, HMGB1, HMGB2, HMGB3, HNRNPA2B1, HNRNPDL, HSP90AA1, HSP90AB1, HSPA8, HSPB1, HSPD1, IER2, IGFBP2, ITM2B, JPT1, JUN, JUNB, KMT2E, LAPTM4A, LDHA, MAP1B, MARCKS, MARCKSL1, MT-ATP6, MT-CO1, MT-CO2, MT-CO3, MT-CYB, MT-ND1, MT-ND2, MT-ND4, MT-ND5, MT2A, NFIB, NOVA1, NUCKS1, PFN1, PNISR, POLR2L, PSMB7, PSMC3, PTMA, PTMS, PTN, RBM39, RHOB, RTN4, SCD5, SCRG1, SOX2, SPP1, SRI, SRSF2, SRSF7, TBCA, TCF4, TMSB10, TMSB4X, TOP2A, TPI1, TRMT112, TSC22D1, TSC22D4, TUBA1A, TUBA1B, TUBB, TUBB2A, TUBB2B, TUBB4B, TXN, UBB, UBC, VAMP2
Column: 41598_2024_51340_MOESM7_ESM.xlsx-Sheet1-Shared_Oscillators

Genes (1628): ADNP, ADNP2, AEBP1, AEBP2, AHCTF1, AHDC1, AHR, AHRR, AIRE, AKAP8, AKAP8L, AKNA, ALX1, ALX3, ALX4, ANHX, ANKZF1, AR, ARGFX, ARHGAP35, ARID2, ARID3A, ARID3B, ARID3C, ARID5A, ARID5B, ARNT, ARNT2, ARX, ASCL1, ASCL2, ASCL3, ASCL4, ASCL5, ASH1L, ATF1, ATF2, ATF3, ATF4, ATF5, ATF6, ATF6B, ATF7, ATMIN, ATOH1, ATOH7, ATOH8, BACH1, BACH2, BARHL1, BARHL2, BARX1, BARX2, BATF, BATF2, BATF3, BAZ2A, BAZ2B, BBX, BCL11A, BCL11B, BCL6, BCL6B, BHLHA15, BHLHA9, BHLHE22, BHLHE23, BHLHE40, BHLHE41, BMAL1, BMAL2, BNC1, BNC2, BORCS8-MEF2B, BPTF, BRF2, BSX, CAMTA1, CAMTA2, CARF, CASZ1, CBLL2, CBX2, CC2D1A, CCDC169-SOHLH2, CCDC17, CDC5L, CDX1, CDX2, CDX4, CEBPA, CEBPB, CEBPD, CEBPE, CEBPG, CEBPZ, CENPA, CENPB, CENPS, CENPT, CENPX, CGGBP1, CHAMP1, CHCHD3, CIC, CLOCK, CPEB1, CPXCR1, CREB1, CREB3, CREB3L1, CREB3L2, CREB3L3, CREB3L4, CREB5, CREBL2, CREBZF, CREM, CRX, CSRNP1, CSRNP2, CSRNP3, CTCF, CTCFL, CUX1, CUX2, CXXC1, CXXC4, CXXC5, DACH1, DACH2, DBP, DBX1, DBX2, DDIT3, DEAF1, DLX1, DLX2, DLX3, DLX4, DLX5, DLX6, DMBX1, DMRT1, DMRT2, DMRT3, DMRTA1, DMRTA2, DMRTB1, DMRTC2, DMTF1, DNMT1, DNTTIP1, DOT1L, DPF1, DPF3, DPRX, DR1, DRAP1, DRGX, DUX1, DUX3, DUX4, DUXA, DZIP1, E2F1, E2F2, E2F3, E2F4, E2F5, E2F6, E2F7, E2F8, E4F1, EBF1, EBF2, EBF3, EBF4, EEA1, EGR1, EGR2, EGR3, EGR4, EHF, ELF1, ELF2, ELF3, ELF4, ELF5, ELK1, ELK3, ELK4, EMX1, EMX2, EN1, EN2, EOMES, EPAS1, ERF, ERG, ESR1, ESR2, ESRRA, ESRRB, ESRRG, ESX1, ETS1, ETS2, ETV1, ETV2, ETV3, ETV3L, ETV4, ETV5, ETV6, ETV7, EVX1, EVX2, FAM170A, FBXL19, FERD3L, FEV, FEZF1, FEZF2, FIGLA, FIZ1, FLI1, FLYWCH1, FOS, FOSB, FOSL1, FOSL2, FOXA1, FOXA2, FOXA3, FOXB1, FOXB2, FOXC1, FOXC2, FOXD1, FOXD2, FOXD3, FOXD4, FOXD4L1, FOXD4L3, FOXD4L4, FOXD4L5, FOXD4L6, FOXE1, FOXE3, FOXF1, FOXF2, FOXG1, FOXH1, FOXI1, FOXI2, FOXI3, FOXJ1, FOXJ2, FOXJ3, FOXK1, FOXK2, FOXL1, FOXL2, FOXM1, FOXN1, FOXN2, FOXN3, FOXN4, FOXO1, FOXO3, FOXO4, FOXO6, FOXP1, FOXP2, FOXP3, FOXP4, FOXQ1, FOXR1, FOXR2, FOXS1, GABPA, GATA1, GATA2, GATA3, GATA4, GATA5, GATA6, GATAD2A, GATAD2B, GBX1, GBX2, GCM1, GCM2, GFI1, GFI1B, GLI1, GLI2, GLI3, GLI4, GLIS1, GLIS2, GLIS3, GLMP, GLYR1, GMEB1, GMEB2, GPBP1, GPBP1L1, GRHL1, GRHL2, GRHL3, GSC, GSC2, GSX1, GSX2, GTF2B, GTF2I, GTF2IRD1, GTF2IRD2, GTF2IRD2B, GTF3A, GZF1, HAND1, HAND2, HBP1, HDX, HELT, HES1, HES2, HES3, HES4, HES5, HES6, HES7, HESX1, HEY1, HEY2, HEYL, HHEX, HIC1, HIC2, HIF1A, HIF3A, HINFP, HIVEP1, HIVEP2, HIVEP3, HLF, HLX, HMBOX1, HMG20A, HMG20B, HMGA1, HMGA2, HMGN3, HMX1, HMX2, HMX3, HNF1A, HNF1B, HNF4A, HNF4G, HOMEZ, HOXA1, HOXA10, HOXA11, HOXA13, HOXA2, HOXA3, HOXA4, HOXA5, HOXA6, HOXA7, HOXA9, HOXB1, HOXB13, HOXB2, HOXB3, HOXB4, HOXB5, HOXB6, HOXB7, HOXB8, HOXB9, HOXC10, HOXC11, HOXC12, HOXC13, HOXC4, HOXC5, HOXC6, HOXC8, HOXC9, HOXD1, HOXD10, HOXD11, HOXD12, HOXD13, HOXD3, HOXD4, HOXD8, HOXD9, HSF1, HSF2, HSF4, HSF5, HSFX1, HSFX2, HSFY1, HSFY2, IKZF1, IKZF2, IKZF3, IKZF4, IKZF5, INSM1, INSM2, IRF1, IRF2, IRF3, IRF4, IRF5, IRF6, IRF7, IRF8, IRF9, IRX1, IRX2, IRX3, IRX4, IRX5, IRX6, ISL1, ISL2, ISX, JAZF1, JDP2, JRK, JRKL, JUN, JUNB, JUND, KAT7, KCMF1, KCNIP3, KDM2A, KDM2B, KDM5B, KIN, KLF1, KLF10, KLF11, KLF12, KLF13, KLF14, KLF15, KLF16, KLF17, KLF2, KLF3, KLF4, KLF5, KLF6, KLF7, KLF8, KLF9, KMT2A, KMT2B, L3MBTL1, L3MBTL3, L3MBTL4, LBX1, LBX2, LCOR, LCORL, LEF1, LEUTX, LHX1, LHX2, LHX3, LHX4, LHX5, LHX6, LHX8, LHX9, LIN28A, LIN28B, LIN54, LMX1A, LMX1B, LTF, LYL1, MAF, MAFA, MAFB, MAFF, MAFG, MAFK, MAX, MAZ, MBD1, MBD2, MBD3, MBD4, MBD6, MBNL2, MECOM, MECP2, MEF2A, MEF2B, MEF2C, MEF2D, MEIS1, MEIS2, MEIS3, MEOX1, MEOX2, MESP1, MESP2, MGA, MITF, MIXL1, MKX, MLX, MLXIP, MLXIPL, MNT, MNX1, MSANTD1, MSANTD3, MSANTD4, MSC, MSGN1, MSX1, MSX2, MTERF1, MTERF2, MTERF3, MTERF4, MTF1, MTF2, MXD1, MXD3, MXD4, MXI1, MYB, MYBL1, MYBL2, MYC, MYCL, MYCN, MYF5, MYF6, MYNN, MYOD1, MYOG, MYPOP, MYRF, MYRFL, MYSM1, MYT1, MYT1L, MZF1, NACC2, NAIF1, NANOG, NANOGNB, NANOGP8, NCOA1, NCOA2, NCOA3, NEUROD1, NEUROD2, NEUROD4, NEUROD6, NEUROG1, NEUROG2, NEUROG3, NFAT5, NFATC1, NFATC2, NFATC3, NFATC4, NFE2, NFE2L1, NFE2L2, NFE2L3, NFIA, NFIB, NFIC, NFIL3, NFIX, NFKB1, NFKB2, NFX1, NFXL1, NFYA, NFYB, NFYC, NHLH1, NHLH2, NKRF, NKX1-1, NKX1-2, NKX2-1, NKX2-2, NKX2-3, NKX2-4, NKX2-5, NKX2-6, NKX2-8, NKX3-1, NKX3-2, NKX6-1, NKX6-2, NKX6-3, NME2, NOBOX, NOTO, NPAS1, NPAS2, NPAS3, NPAS4, NR0B1, NR1D1, NR1D2, NR1H2, NR1H3, NR1H4, NR1I2, NR1I3, NR2C1, NR2C2, NR2E1, NR2E3, NR2F1, NR2F2, NR2F6, NR3C1, NR3C2, NR4A1, NR4A2, NR4A3, NR5A1, NR5A2, NR6A1, NRF1, NRL, OLIG1, OLIG2, OLIG3, ONECUT1, ONECUT2, ONECUT3, OSR1, OSR2, OTP, OTX1, OTX2, OVOL1, OVOL2, OVOL3, PA2G4, PATZ1, PAX1, PAX2, PAX3, PAX4, PAX5, PAX6, PAX7, PAX8, PAX9, PBX1, PBX2, PBX3, PBX4, PCGF2, PCGF6, PDX1, PEG3, PGR, PHF1, PHF20, PHF21A, PHOX2A, PHOX2B, PIN1, PITX1, PITX2, PITX3, PKNOX1, PKNOX2, PLAG1, PLAGL1, PLAGL2, PLSCR1, POGK, POU1F1, POU2AF1, POU2F1, POU2F2, POU2F3, POU3F1, POU3F2, POU3F3, POU3F4, POU4F1, POU4F2, POU4F3, POU5F1, POU5F1B, POU5F2, POU6F1, POU6F2, PPARA, PPARD, PPARG, PRDM1, PRDM10, PRDM12, PRDM13, PRDM14, PRDM15, PRDM16, PRDM2, PRDM4, PRDM5, PRDM6, PRDM8, PRDM9, PREB, PRMT3, PROP1, PROX1, PROX2, PRR12, PRRX1, PRRX2, PTF1A, PURA, PURB, PURG, RAG1, RARA, RARB, RARG, RAX, RAX2, RBAK, RBCK1, RBPJ, RBPJL, RBSN, REL, RELA, RELB, REPIN1, REST, REXO4, RFX1, RFX2, RFX3, RFX4, RFX5, RFX6, RFX7, RFX8, RHOXF1, RHOXF2, RHOXF2B, RLF, RORA, RORB, RORC, RREB1, RUNX1, RUNX2, RUNX3, RXRA, RXRB, RXRG, SAFB, SAFB2, SALL1, SALL2, SALL3, SALL4, SATB1, SATB2, SCAND3, SCMH1, SCML4, SCRT1, SCRT2, SCX, SEBOX, SETBP1, SETDB1, SETDB2, SGSM2, SHOX, SHOX2, SIM1, SIM2, SIX1, SIX2, SIX3, SIX4, SIX5, SIX6, SKI, SKIL, SKOR1, SKOR2, SLC2A4RG, SMAD1, SMAD3, SMAD4, SMAD5, SMAD9, SMYD3, SNAI1, SNAI2, SNAI3, SNAPC2, SNAPC4, SNAPC5, SOHLH1, SOHLH2, SON, SOX1, SOX10, SOX11, SOX12, SOX13, SOX14, SOX15, SOX17, SOX18, SOX2, SOX21, SOX3, SOX30, SOX4, SOX5, SOX6, SOX7, SOX8, SOX9, SP1, SP100, SP110, SP140, SP140L, SP2, SP3, SP4, SP5, SP6, SP7, SP8, SP9, SPDEF, SPEN, SPI1, SPIB, SPIC, SPZ1, SRCAP, SREBF1, SREBF2, SRF, SRY, ST18, STAT1, STAT2, STAT3, STAT4, STAT5A, STAT5B, STAT6, TAL1, TAL2, TBP, TBPL1, TBPL2, TBR1, TBX1, TBX10, TBX15, TBX18, TBX19, TBX2, TBX20, TBX21, TBX22, TBX3, TBX4, TBX5, TBX6, TBXT, TCF12, TCF15, TCF20, TCF21, TCF23, TCF24, TCF3, TCF4, TCF7, TCF7L1, TCF7L2, TCFL5, TEAD1, TEAD2, TEAD3, TEAD4, TEF, TERB1, TERF1, TERF2, TET1, TET2, TET3, TFAP2A, TFAP2B, TFAP2C, TFAP2D, TFAP2E, TFAP4, TFCP2, TFCP2L1, TFDP1, TFDP2, TFDP3, TFE3, TFEB, TFEC, TGIF1, TGIF2, TGIF2LX, TGIF2LY, THAP1, THAP10, THAP11, THAP12, THAP2, THAP3, THAP4, THAP5, THAP6, THAP7, THAP8, THAP9, THRA, THRB, THYN1, TIGD1, TIGD2, TIGD3, TIGD4, TIGD5, TIGD6, TIGD7, TLX1, TLX2, TLX3, TMF1, TOPORS, TP53, TP63, TP73, TPRX1, TRAFD1, TRERF1, TRPS1, TSC22D1, TSHZ1, TSHZ2, TSHZ3, TTF1, TWIST1, TWIST2, UBP1, UNCX, USF1, USF2, USF3, VAX1, VAX2, VDR, VENTX, VEZF1, VSX1, VSX2, WIZ, WT1, XBP1, XPA, YBX1, YBX2, YBX3, YY1, YY2, ZBED1, ZBED11, ZBED2, ZBED3, ZBED4, ZBED5, ZBED6, ZBTB1, ZBTB10, ZBTB11, ZBTB12, ZBTB14, ZBTB16, ZBTB17, ZBTB18, ZBTB2, ZBTB20, ZBTB21, ZBTB22, ZBTB24, ZBTB25, ZBTB26, ZBTB3, ZBTB32, ZBTB33, ZBTB34, ZBTB35, ZBTB37, ZBTB38, ZBTB39, ZBTB4, ZBTB40, ZBTB41, ZBTB42, ZBTB43, ZBTB44, ZBTB45, ZBTB46, ZBTB47, ZBTB48, ZBTB49, ZBTB5, ZBTB6, ZBTB7A, ZBTB7B, ZBTB7C, ZBTB8A, ZBTB8B, ZBTB9, ZC3H8, ZEB1, ZEB2, ZFAT, ZFHX2, ZFHX3, ZFHX4, ZFP1, ZFP14, ZFP2, ZFP28, ZFP3, ZFP30, ZFP37, ZFP41, ZFP42, ZFP57, ZFP62, ZFP64, ZFP69, ZFP69B, ZFP82, ZFP90, ZFP91, ZFP92, ZFPM1, ZFPM2, ZFTA, ZFX, ZFY, ZGLP1, ZGPAT, ZHX1, ZHX2, ZHX3, ZIC1, ZIC2, ZIC3, ZIC4, ZIC5, ZIK1, ZIM2, ZIM3, ZKSCAN1, ZKSCAN2, ZKSCAN3, ZKSCAN4, ZKSCAN5, ZKSCAN7, ZKSCAN8, ZMAT1, ZMAT4, ZNF10, ZNF100, ZNF101, ZNF107, ZNF112, ZNF114, ZNF117, ZNF12, ZNF121, ZNF124, ZNF132, ZNF133, ZNF134, ZNF135, ZNF136, ZNF138, ZNF14, ZNF140, ZNF141, ZNF142, ZNF143, ZNF146, ZNF148, ZNF154, ZNF155, ZNF157, ZNF16, ZNF160, ZNF165, ZNF169, ZNF17, ZNF174, ZNF175, ZNF177, ZNF18, ZNF180, ZNF181, ZNF182, ZNF184, ZNF189, ZNF19, ZNF195, ZNF197, ZNF2, ZNF20, ZNF200, ZNF202, ZNF205, ZNF207, ZNF208, ZNF211, ZNF212, ZNF213, ZNF214, ZNF215, ZNF217, ZNF219, ZNF22, ZNF221, ZNF222, ZNF223, ZNF224, ZNF225, ZNF226, ZNF227, ZNF229, ZNF23, ZNF230, ZNF232, ZNF233, ZNF234, ZNF235, ZNF236, ZNF239, ZNF24, ZNF248, ZNF25, ZNF250, ZNF251, ZNF253, ZNF254, ZNF256, ZNF257, ZNF26, ZNF260, ZNF263, ZNF264, ZNF266, ZNF267, ZNF268, ZNF273, ZNF274, ZNF275, ZNF276, ZNF277, ZNF28, ZNF280A, ZNF280B, ZNF280C, ZNF280D, ZNF281, ZNF282, ZNF283, ZNF284, ZNF285, ZNF286A, ZNF287, ZNF292, ZNF296, ZNF3, ZNF30, ZNF300, ZNF302, ZNF304, ZNF311, ZNF316, ZNF317, ZNF318, ZNF319, ZNF32, ZNF320, ZNF322, ZNF324, ZNF324B, ZNF326, ZNF329, ZNF331, ZNF333, ZNF334, ZNF335, ZNF337, ZNF33A, ZNF33B, ZNF34, ZNF341, ZNF343, ZNF345, ZNF346, ZNF347, ZNF35, ZNF350, ZNF354A, ZNF354B, ZNF354C, ZNF358, ZNF362, ZNF365, ZNF366, ZNF367, ZNF37A, ZNF382, ZNF383, ZNF384, ZNF385A, ZNF385B, ZNF385C, ZNF385D, ZNF391, ZNF394, ZNF395, ZNF396, ZNF397, ZNF398, ZNF404, ZNF407, ZNF408, ZNF41, ZNF410, ZNF414, ZNF415, ZNF416, ZNF417, ZNF418, ZNF419, ZNF420, ZNF423, ZNF425, ZNF426, ZNF428, ZNF429, ZNF43, ZNF430, ZNF431, ZNF432, ZNF433, ZNF436, ZNF438, ZNF439, ZNF44, ZNF440, ZNF441, ZNF442, ZNF443, ZNF444, ZNF445, ZNF446, ZNF449, ZNF45, ZNF451, ZNF454, ZNF460, ZNF461, ZNF462, ZNF467, ZNF468, ZNF469, ZNF470, ZNF471, ZNF473, ZNF474, ZNF479, ZNF48, ZNF480, ZNF483, ZNF484, ZNF485, ZNF486, ZNF487, ZNF488, ZNF490, ZNF491, ZNF492, ZNF493, ZNF496, ZNF497, ZNF500, ZNF501, ZNF502, ZNF503, ZNF506, ZNF507, ZNF510, ZNF511, ZNF512, ZNF512B, ZNF513, ZNF514, ZNF516, ZNF517, ZNF518A, ZNF518B, ZNF519, ZNF521, ZNF524, ZNF525, ZNF526, ZNF527, ZNF528, ZNF529, ZNF530, ZNF532, ZNF534, ZNF536, ZNF540, ZNF541, ZNF543, ZNF544, ZNF546, ZNF547, ZNF548, ZNF549, ZNF550, ZNF551, ZNF552, ZNF554, ZNF555, ZNF556, ZNF557, ZNF558, ZNF559, ZNF560, ZNF561, ZNF562, ZNF563, ZNF564, ZNF565, ZNF566, ZNF567, ZNF568, ZNF569, ZNF57, ZNF570, ZNF571, ZNF572, ZNF573, ZNF574, ZNF575, ZNF576, ZNF577, ZNF578, ZNF579, ZNF580, ZNF581, ZNF582, ZNF583, ZNF584, ZNF585A, ZNF585B, ZNF586, ZNF587, ZNF587B, ZNF589, ZNF592, ZNF594, ZNF595, ZNF596, ZNF597, ZNF598, ZNF599, ZNF600, ZNF605, ZNF606, ZNF607, ZNF608, ZNF609, ZNF610, ZNF611, ZNF613, ZNF614, ZNF615, ZNF616, ZNF618, ZNF619, ZNF620, ZNF621, ZNF623, ZNF624, ZNF625, ZNF626, ZNF627, ZNF628, ZNF629, ZNF630, ZNF639, ZNF641, ZNF644, ZNF646, ZNF648, ZNF649, ZNF652, ZNF653, ZNF654, ZNF655, ZNF658, ZNF66, ZNF660, ZNF662, ZNF664, ZNF665, ZNF667, ZNF668, ZNF669, ZNF670, ZNF671, ZNF672, ZNF674, ZNF675, ZNF676, ZNF677, ZNF678, ZNF679, ZNF680, ZNF681, ZNF682, ZNF683, ZNF684, ZNF687, ZNF688, ZNF689, ZNF69, ZNF691, ZNF692, ZNF695, ZNF696, ZNF697, ZNF699, ZNF7, ZNF70, ZNF700, ZNF701, ZNF703, ZNF704, ZNF705A, ZNF705B, ZNF705D, ZNF705G, ZNF706, ZNF707, ZNF708, ZNF709, ZNF71, ZNF710, ZNF711, ZNF713, ZNF714, ZNF716, ZNF717, ZNF718, ZNF721, ZNF724, ZNF726, ZNF727, ZNF728, ZNF729, ZNF730, ZNF732, ZNF735, ZNF736, ZNF737, ZNF74, ZNF740, ZNF746, ZNF747, ZNF749, ZNF750, ZNF75A, ZNF75D, ZNF76, ZNF761, ZNF763, ZNF764, ZNF765, ZNF766, ZNF768, ZNF77, ZNF770, ZNF771, ZNF772, ZNF773, ZNF774, ZNF775, ZNF776, ZNF777, ZNF778, ZNF780A, ZNF780B, ZNF782, ZNF783, ZNF784, ZNF785, ZNF786, ZNF787, ZNF789, ZNF79, ZNF790, ZNF791, ZNF792, ZNF793, ZNF799, ZNF8, ZNF80, ZNF800, ZNF804A, ZNF804B, ZNF805, ZNF808, ZNF81, ZNF813, ZNF814, ZNF816, ZNF821, ZNF823, ZNF827, ZNF829, ZNF83, ZNF830, ZNF831, ZNF835, ZNF836, ZNF837, ZNF84, ZNF841, ZNF843, ZNF844, ZNF845, ZNF846, ZNF85, ZNF850, ZNF852, ZNF853, ZNF860, ZNF865, ZNF875, ZNF878, ZNF879, ZNF880, ZNF883, ZNF888, ZNF891, ZNF90, ZNF91, ZNF92, ZNF93, ZNF98, ZNF99, ZSCAN1, ZSCAN10, ZSCAN12, ZSCAN16, ZSCAN18, ZSCAN2, ZSCAN20, ZSCAN21, ZSCAN22, ZSCAN23, ZSCAN25, ZSCAN26, ZSCAN29, ZSCAN30, ZSCAN31, ZSCAN32, ZSCAN4, ZSCAN5A, ZSCAN5B, ZSCAN5C, ZSCAN9, ZUP1, ZXDA, ZXDB, ZXDC, ZZZ3
Column: 41598_2024_51340_MOESM8_ESM.xlsx-Lambert_TF_names_v_1_01_downloa-Human_TFs_from_Lambert_et_al_2018

Paper: PMC10808450 (part 1 of 2)
